Source: Rummagene, which extracts columns of genes from supplementary tables. Genes are given as human symbols even where the study used another organism, and not in the table's order.

Genes (10): SLAMF1 HSPB7 CXCR4 GOLGA4 SYNPO2 HSPH1 TLR7 IL21R IL20RA HPS5
Column: main.nxml--Unnamed_0
Caption: the genes identified in LIM_N/P and KZN_N/P comparisons are listed in Table 2 and **Table 3**  Differential gene expression between KZN village chicken intestines that were negative and positive for A. galli parasitesKZN up-regulatedATF7IPLOC419333HPS5CSF2RBTRAF3IP3FABP5KZN Down-regulatedDAKAPOADPEP1HSP70

Genes (9): FABP5 LPA TRAF3IP3 CSF2RB ATF7IP TKFC DPEP1 HSPA1A HPS5
Column: main.nxml--Gene_Name

Paper: PMC7458390
